Paper: PMC5617457
Source: Rummagene, which extracts columns of genes from supplementary tables. Genes are given as human symbols even where the study used another organism, and not in the table's order.

Column: oncotarget-08-61698-s003.xlsx-Supplementary_Table_2-Unnamed_2; oncotarget-08-61698-s004.xlsx-Supplementary_Table_3-Unnamed_1
Caption: significantly dysregulated in the primary OSCC cells compared with the primary adjacent noncancerous cells (**Supplementary Table 2**)
Genes (217): RIGI, RPS21, COXFA4, LGALS1, AGR2, SRP14, MROH1, WNK1, SRXN1, MT1E, HAGH, SCRIB, DYNLT1, ALG2, PDPR, UBE2I, LCP1, AGRN, ANO1, TGM1, MTA2, SELENBP1, MIF, ACTBL2, HLA-C, NUMA1, SNRPE, MYDGF, BAK1, SMC4, ESRP2, PARP9, GLB1, DAPP1, HINT2, RTKN, IFIH1, TUBA1C, ARMC10, LMNB2, GTPBP10, UBE2N, VPS33B, DNAJA4, TRMT112, PPFIA1, VAMP3, GDA, PRPF40A, BOLA2, OAS2, RBMX, DDAH1, CES2, XRN1, TXNDC17, ALOX15B, EPCAM, GNE, RPS19, GSDMA, CYCS, DYNLL1, HLA-B, GBP6, CLCA2, SLIRP, SERPINB3, TPM2, SNRPF, ARHGEF16, TNS4, FKBP1A, DUS3L, CTNNAL1, TPM1, SH3BGRL3, CRNN, RPL35A, H2BC12L, SACK1G, COTL1, ATP5ME, PAPOLA, PFDN2, SPRR3, YTHDF3, VPS35L, RPL37A, SCD5, CAMSAP2, ACSF3, RANBP2, RPS28, NUDT2, PCCB, COX5A, ASAH1, MBLAC2, ALDH1L2, SERPINB13, RPL36, RFTN1, FLNC, MAGOHB, S100A6, IFIT3, ARFGAP2, SACK1H, MTRR, NEDD8, COX4I1, NDUFA5, SLFN5, PEX16, GOLIM4, PEA15, CAV2, MRRF, ERAP2, CSTA, SHTN1, GYG1, TBCA, MTPN, RCC1, NOMO1, ARAP1, RRAD, MARK2, TUBB2B, VWA8, HLTF, ACAA2, DSG3, GCC1, SLC4A1AP, EIF1, ELOB, H2AZ1, MPZL2, RPL23, ALDH7A1, PFDN5, RPS20, SSBP1, ZNFX1, SRSF6, TBC1D4, NLRP2, HINT1, CAPNS2, PTGS1, LARS2, DDT, RIDA, ACOX3, NUTF2, ITGB6, A2ML1, STAT2, UBE2V1, SNRPD1, EPS15L1, RIMOC1, ECE1, MGLL, RPS4Y1, MAPK13, OAS1, DDX60, RPL31, GNPAT, GSTT1, PCBD1, SNRPD2, SAMD9, XRN2, CSTB, RPL38, SH3PXD2A, PPP1R13L, KYNU, TYMP, FERMT1, TOMM22, LACTB, PPP2CB, SRP19, ARF3, UBE2L6, IGHMBP2, BAG2, RPS12, CRYAB, ELMOD2, MX1, NT5E, MRPL41, POLR2H, DNM1, IFIT1, LIMS1, RANBP6, TXN, RPS15A, PTPN12, PARP14, RPS14, B2M, IVL, SRC, HSPE1, NNMT, PFN2, MSH6, MGST1

Column: oncotarget-08-61698-s005.xlsx-Supplementary_Table_4-Unnamed_1
Caption: increased in cancer tissues (P < 0.05 cutoff) in all the evaluated data sets (**Supplementary Table 4**)
Genes (31): HLA-B, TOMM22, MAGOHB, SH3PXD2A, CES2, SERPINB13, TRMT112, PFN2, TGM1, SCRIB, ASAH1, HLTF, NUTF2, CRNN, MGLL, MYDGF, BAG2, ACOX3, UBE2L6, B2M, ERAP2, SNRPD1, SPRR3, LGALS1, MSH6, WNK1, MIF, MARK2, KYNU, NT5E, H2AZ1
